Paper: PMC12011192
Source: Rummagene, which extracts columns of genes from supplementary tables. Genes are given as human symbols even where the study used another organism, and not in the table's order.

Column: AN20758251-17-01-064.nxml-Table_1-Gene_HGNC
Genes (10): FURIN GAPDH MBTPS1 PCSK1 PCSK2 PCSK4 PCSK5 PCSK6 PCSK7 PCSK9
